Paper: PMC13813419 (part 2 of 4)
Source: Rummagene, which extracts columns of genes from supplementary tables. Genes are given as human symbols even where the study used another organism, and not in the table's order.

Column: 13073_2026_1752_MOESM7_ESM.xlsx-ADHD-Gene
Genes (779): AARS1, ABCA4, ABCD1, ACACA, ACKR3, ACOXL, ACSL4, ACTL6B, ADAM12, ADAMTS2, ADCY2, ADGRL3, ADIPOQ, ADM, ADNP, ADORA2A, ADRA1A, ADRA1B, ADRA2A, ADRA2B, ADRA2C, ADRB2, AGA, AGO1, AGT, AGTR2, AK8, AKT1, ALB, ALDH2, ALG13, ALKBH8, AMH, AMPD1, AMPH, ANK3, ANKK1, AP3B2, APOE, APP, APRT, ARF1, ARHGEF6, ARHGEF7, ARID2, ARSD, ARTN, ARV1, ARVCF, ARX, AS3MT, ASCC1, ASCC2, ASH1L, ASMT, ASPM, ASPNAT, ASTN2, ATM, ATP2C2, ATP6V1A, ATXN1, ATXN7, AUTS2, AVP, B4GALT2, BAG3, BAIAP2, BAZ1B, BCAR1, BCHE, BCL2L10, BCORL1, BCR, BDNF, BHLHE40, BHMT, BMAL1, BMPR1A, BMS1, BPIFA2, BRCA2, BRINP1, BRS3, BRSK2, BTBD9, C12orf57, C4B, C9orf72, CACNA1A, CACNA1B, CACNA1C, CACNA1H, CACNB2, CACNG2, CADM1, CALY, CARTPT, CASP3, CAT, CBS, CCHCR1, CCL11, CD38, CD40, CD79A, CDH11, CDH13, CDK20, CDK5, CDKL5, CEP112, CEP85L, CES1, CFAP221, CFP, CHAF1B, CHD2, CHD7, CHPT1, CHRNA3, CHRNA4, CHRNA5, CHRNA6, CHRNA7, CHRNB2, CHRNB3, CHRNB4, CIB1, CIC, CLCN4, CLEC19A, CLIP2, CLOCK, CLTA, CLTC, CNKSR2, CNNM2, CNR1, CNTFR, CNTN1, CNTN5, CNTN6, CNTNAP2, COA7, COL11A2, COL2A1, COMT, CORO1A, CPLX1, CPLX2, CPT2, CRBN, CREBBP, CREM, CRKL, CRP, CRY1, CSE1L, CSF2, CSMD1, CSMD2, CSNK2A1, CSRNP3, CTNND1, CXCR6, CYBC1, CYFIP1, CYFIP2, CYP2B6, CYP2D6, CYP2D7, CYP3A4, CYP4F3, DAPK3, DBH, DCD, DCDC2, DCLK1, DDC, DDX3X, DEAF1, DGKH, DHCR7, DHDDS, DHTKD1, DIRAS2, DISC1, DLG2, DLG3, DLGAP1, DLX4, DMD, DNAAF4, DNAJC12, DNM1, DNMT3B, DNTT, DOCK3, DPP10, DPP6, DRD1, DRD2, DRD3, DRD4, DRD5, DTNBP1, DYM, DYNC1H1, DYNC1I2, EAF2, EBPL, EDA, EDNRA, EEF1A2, EGF, EIF4EBP1, ELFN1, ELK3, ELN, EMP2, EPCAM, EPHA5, EPHB1, ERBB2, F2R, FAAH, FADS1, FADS2, FAN1, FAS, FBXL16, FBXO33, FERMT3, FERRY3, FEZ1, FEZF1, FGD1, FGF12, FGF2, FHIT, FKBP5, FLI1, FLII, FLRT3, FLVCR2, FMR1, FN1, FOXP2, FRMPD4, FRRS1L, FTO, FTSJ1, GABRA1, GABRB2, GABRB3, GABRG2, GAD1, GAL, GALR1, GAST, GATA4, GCH1, GDI1, GFI1, GIT1, GJB2, GLUD1, GNAQ, GNAS, GNB5, GNE, GNPAT, GP1BB, GPC6, GPER1, GPHN, GPR42, GPR50, GPRC5B, GRIA1, GRIA2, GRIA4, GRIK5, GRIN2A, GRIN2B, GRIN2D, GRM1, GRM5, GRM7, GRM8, GSK3B, GTF2I, GTF2IRD1, GUCY2C, GUCY2D, GYPA, HAMP, HCFC1, HCN1, HCRT, HDAC4, HDAC8, HDC, HERC2, HFE, HGF, HIRA, HIVEP1, HK1, HLA-DMB, HLA-DRB1, HOXA2, HP, HPRT1, HRC, HRH3, HSPG2, HTR1A, HTR1B, HTR1D, HTR1E, HTR2A, HTR2C, HTR3A, HTR4, HTR5A, HTR6, HTRA2, IFNG, IGF1, IGF2, IGFALS, IKBKG, IL10, IL16, IL1A, IL1B, IL1RAPL1, IL1RN, IL2, IL5, IL6, IMPACT, INS, INSRR, INTS8, IPO11, IQSEC2, IRAK1BP1, ITGA1, ITGA11, ITGAE, ITIH3, ITM2B, ITPA, ITPR3, JMJD1C, JRK, KALRN, KCNA2, KCNB1, KCNC1, KCNH3, KCNIP1, KCNIP4, KCNJ11, KCNJ5, KCNJ6, KIDINS220, KIF11, KIF14, KIF5B, KIF7, KLK3, KMT2A, KRAS, KRT7, KYAT1, KYAT3, LAIR1, LAMA1, LAMB2, LAMC2, LGALS3, LGI1, LHCGR, LIG4, LIMK1, LIN7A, LMAN2L, LMNA, LMX1B, LOC102723407, LOC102724971, LOC107987479, LPAR2, LRP5, LRP6, LRRC7, LXN, MAGED2, MAGEL2, MAN2A2, MANBA, MAOA, MAOB, MAP1B, MAPK1, MARK1, MBOAT7, MC4R, MCTP2, MECP2, MED12, MED13, MED13L, MEF2C, MFAP1, MFGE8, MICALL2, MID2, MIP, MITF, MKRN3, MLH1, MLH3, MLIP, MLXIPL, MNT, MOBP, MOG, MPP2, MSH2, MSH6, MSMB, MT-CO1, MT-CO2, MT-CO3, MT-ND1, MT-ND4, MT-ND5, MT-ND6, MTA2, MTFMT, MTHFD1, MTHFR, MTNR1A, MTR, MUCL3, MXD1, MYO5B, MYT1, NANS, NBN, NCAM1, NCAN, NDN, NDP, NDRG2, NDUFAF2, NECAP1, NET1, NF1, NFKB1, NGF, NGFR, NIPBL, NISCH, NLGN1, NOP56, NOS1, NPAP1, NPNT, NPSR1, NPY, NR0B1, NR3C1, NR3C2, NR4A2, NRG3, NRP1, NRP2, NRSN1, NRXN1, NSD1, NSUN2, NT5C, NT5C2, NTF3, NTM, NTPCR, NTRK1, NTRK2, NTRK3, NUAK1, NUCLEOLIN, NUDT3, NUFIP2, NUS1, OCRL, OPHN1, OPN1SW, OPRM1, OSR1, OTP, OXER1, OXTR, P4HTM, PADI1, PAH, PAK3, PANK2, PARK7, PARS2, PC, PCGF2, PCNT, PDE10A, PDE2A, PDE4A, PDE4D, PDLIM1, PDLIM7, PER2, PEX2, PFN1, PHIP, PHLDA2, PI4K2B, PIDD1, PIEZO2, PIK3CA, PIK3CB, PIK3CD, PIK3CG, PIWIL4, PKMYT1, PLA1A, PMCH, PMS1, PMS2, POLG, POLR1H, POLR3A, POMC, PON1, PPIA, PPM1D, PPP1R1B, PPP3CA, PRKCB, PRKCD, PRKCG, PRKG1, PRKN, PRNP, PROC, PRPF6, PRTG, PRXL2C, PSD, PSG5, PSMD14, PSPH, PSPN, PTCHD1, PTEN, PTGDS, PTH, PTPRC, PTPRD, PTPRF, PTPRG, PTPRN2, PUF60, RAB39B, RAB3A, RAB40B, RAD21, RAI1, RARA, RASGRP1, RBFOX1, RBM12, RBM45, REG1A, RELN, REM1, RERE, RFC1, RFC2, RIDA, RNF122, RPS20, RPS6KA3, RREB1, RRS1, RSRC1, RXRG, S100B, SATB2, SCAPER, SCD, SCLY, SCN3A, SCN8A, SCT, SDHA, SDHD, SEC23IP, SEC24C, SELENBP1, SEMA3E, SEMA4A, SEMA6D, SERPINA1, SERPINF2, SETBP1, SETD5, SFTA2, SH2B1, SH2B2, SH3KBP1, SHANK2, SHANK3, SHBG, SIM1, SIN3A, SKI, SLC12A6, SLC13A5, SLC16A1, SLC18A2, SLC1A2, SLC1A3, SLC2A1, SLC2A3, SLC30A10, SLC39A13, SLC39A8, SLC4A10, SLC5A4, SLC6A1, SLC6A2, SLC6A3, SLC6A4, SLC6A8, SLC6A9, SLC9A6, SLC9A7, SLC9A9, SLITRK1, SMC1A, SMC3, SMN1, SMN2, SMPD1, SMS, SMUG1, SNAP25, SNCA, SNORC, SNRPN, SOD1, SORCS2, SORCS3, SOX5, SPAG16, SPG7, SPN, SPOCK3, SPRED1, SRPX2, SRY, SST, SSTR4, ST3GAL3, STAT6, STATH, STEEP1, STS, STT3A, STUB1, STX1A, STXBP1, STXBP3, SULT2A1, SYN3, SYNE1, SYNGAP1, SYNJ1, SYNM, SYP, SYT1, SYT2, SZT2, TACR1, TAL1, TAX1BP3, TBC1D24, TBL2, TBX1, TBXAS1, TCF20, TCF4, TENM4, TERF1, TGFBR2, TGM5, TH, THBS3, THEM4, THRA, THRB, THRSP, TIMM8A, TLK2, TMEM47, TNR, TPH1, TPH2, TPO, TPSG1, TRAK1, TRAPPC14, TRH, TRIM25, TRIM26, TRIM31, TRIM32, TRIO, TRIT1, TSC1, TSC2, TSHZ1, TSPAN31, TSPAN7, TSPAN8, TTC12, TUBB2B, TWIST1, TXN, UBA5, UBE3A, UFD1, UPF3B, USO1, USP27X, USP9X, VAMP2, VDR, VEGFA, VIPR2, VPS13A, VPS13B, VWA8, WAC, WASF1, WASF2, WASF3, WDPCP, WNK3, WWOX, XKR4, YWHAG, ZBBX, ZCCHC4, ZDHHC9, ZFPM2, ZGPAT, ZMYM2, ZNF292, ZNF41, ZNF544, ZNF615, ZNF711, ZNF804A, ZNF81

Column: 13073_2026_1752_MOESM7_ESM.xlsx-Microcephaly-Gene
Genes (1048): AAAS, AARS1, AARS2, ABCC8, ACADSB, ACD, ACE, ACSF3, ACTB, ACTG1, ACTG2, ACTL6B, ADAMTSL1, ADAR, ADD3, ADGRL2, ADNP, ADSL, AFG2A, AFG3L2, AGA, AGGF1, AGMO, AGT, AGTR1, AHCY, AHSG, AIMP1, AIMP2, AKT3, ALDH18A1, ALDH3A2, ALDH6A1, ALG1, ALG11, ALG13, ALG3, ALG9, ALX4, AMPD2, ANK1, ANKLE2, ANKRD11, AP1S2, AP3B1, AP3B2, AP3D1, AP4B1, AP4E1, AP4M1, AP4S1, APC, APTX, ARCN1, ARFGEF2, ARG1, ARHGAP31, ARHGEF2, ARHGEF7, ARID1A, ARID1B, ARID2, ARSL, ARV1, ARVCF, ARX, ASNS, ASPM, ASPNAT, ASXL1, ASXL3, ATM, ATP1A2, ATP1A3, ATP5F1A, ATP6V0A2, ATP6V1A, ATP7A, ATPAF2, ATR, ATRIP, ATRX, AUH, AURKA, AUTS2, B3GALNT2, B3GLCT, B4GAT1, B9D1, B9D2, BAZ1B, BCAP31, BCL11A, BCOR, BCR, BCS1L, BDNF, BLM, BLVRB, BMP15, BMP4, BMP6, BPTF, BRAT1, BRCA1, BRCA2, BRD4, BRF1, BRIP1, BUB1, BUB1B, BUB3, C2CD3, CACNA1A, CACNA1B, CARS1, CASK, CAT, CC2D1A, CC2D2A, CCDC47, CCDC88A, CCL2, CD96, CDC45, CDC6, CDCA7, CDH1, CDH11, CDK10, CDK12, CDK16, CDK19, CDK5, CDK5RAP2, CDK6, CDKL5, CDON, CDT1, CELSR1, CENPE, CENPF, CEP135, CEP152, CEP170, CEP290, CEP55, CEP57, CEP63, CH25H, CHD7, CHD8, CHEK1, CHKB, CHMP1A, CHN1, CHRNA7, CHRNG, CHUK, CIT, CKAP2L, CLCN4, CLIP1, CLIP2, CLP1, CLPB, CLTC, CNKSR2, CNNM2, CNOT1, CNTN2, CNTNAP1, CNTROB, COASY, COG4, COG5, COG6, COG7, COG8, COL25A1, COL4A1, COLQ, COMT, COPB2, COX15, COX20, COX7B, CPAP, CPLANE1, CPLX1, CPT2, CRADD, CRBN, CREBBP, CRIPT, CRKL, CRPPA, CSF3, CSNK2A1, CSPP1, CTBP1, CTCF, CTNNB1, CTNND2, CTSD, CTU2, CUL4B, CXCL10, CXCL6, CXCL8, CYB5A, CYB5R3, CYFIP2, CYP26C1, DAG1, DCHS1, DCLRE1C, DCPS, DDB2, DDT, DDX11, DDX3X, DDX59, DEAF1, DENND5A, DGCR2, DGCR6, DGCR8, DGUOK, DHCR24, DHCR7, DHDDS, DHTKD1, DHX30, DHX37, DIAPH1, DISP1, DKC1, DLAT, DLD, DLL1, DLL3, DMD, DNA2, DNM1, DNM1L, DNMT3A, DOCK6, DONSON, DPAGT1, DPF2, DPM1, DPP6, DPYD, DSTYK, DYM, DYNC1H1, DYNC1I2, DYRK1A, EDC3, EDNRB, EEF1A2, EFEMP2, EFL1, EFNB1, EFTUD2, EGF, EHMT1, EIF2AK3, EIF2S3, ELN, EMG1, EMX2, ENTPD1, EOMES, EP300, EPG5, EPRS1, ERCC1, ERCC2, ERCC3, ERCC4, ERCC5, ERCC6, ERCC6L2, ERCC8, ESCO2, ESS2, EXOSC3, EXOSC9, EXT1, EXT2, EZR, FAM20C, FANCA, FANCB, FANCC, FANCD2, FANCE, FANCF, FANCG, FANCI, FANCL, FANCM, FAR1, FARS2, FARSB, FAT4, FBLN5, FBN1, FBXO11, FBXO31, FERRY3, FEZF2, FGF12, FGF8, FGFR1, FGFR3, FGFRL1, FH, FHIP2A, FIG4, FKRP, FKTN, FLCN, FLII, FLNA, FLVCR2, FMN2, FOLH1, FOXG1, FOXH1, FOXL2, FOXP2, FOXRED1, FRAS1, FREM2, FRRS1L, FSHR, FTO, FUT8, FZD4, FZR1, G6PC3, GABBR2, GABRB2, GABRD, GABRG2, GAD1, GAS1, GATA4, GBA1, GDNF, GEMIN2, GEMIN4, GFM1, GJA1, GJA5, GJA8, GJB3, GJB4, GLI2, GLYCTK, GMNN, GMPPA, GMPPB, GNAO1, GNPAT, GOLGA2, GOLGA4, GORAB, GOT2, GP1BB, GPKOW, GPR63, GPT2, GRIA4, GRIK2, GRIN2D, GRIP1, GTF2E2, GTF2H5, GTF2I, GTF2IRD1, GTPBP2, H4C3, HAAO, HACE1, HBA1, HBA2, HCCS, HCFC1, HCN1, HDAC4, HDAC8, HEPACAM2, HES1, HES7, HHAT, HIRA, HMGA2, HMGB3, HMGCL, HMGN2, HNMT, HNRNPU, HPGD, HSPG2, HUWE1, IARS1, IBA57, ICAM1, IER3IP1, IFI16, IFIH1, IFT74, IGF1, IGF1R, IGFALS, IKBKG, IL10, IL33, IL4, IL6, IMMT, INPP5K, INSR, IQSEC2, ITGA2B, ITGA3, ITGB6, ITPA, ITSN1, IVNS1ABP, JMJD1C, KARS1, KAT6A, KAT6B, KATNAL1, KATNB1, KCNA1, KCNA2, KCNA4, KCNAB2, KCNB1, KCNJ11, KCNJ2, KCNJ6, KCNT1, KCTD13, KCTD7, KDM5B, KDM5C, KDM6A, KDSR, KIF11, KIF14, KIF15, KIF1A, KIF1B, KIF1C, KIF20B, KIF26B, KIF2A, KIF5A, KIF5C, KIFBP, KIT, KLHL7, KMT2A, KMT2C, KMT2D, KNL1, KYNU, L1CAM, LAGE3, LARGE1, LARP7, LARS1, LAS1L, LAT, LDHD, LEMD3, LETM1, LFNG, LIAS, LIG4, LIMK1, LINGO1, LINS1, LIPT2, LMAN2L, LRP5, LSM2, LSS, LTC4S, MAD2L1BP, MAD2L2, MAFB, MAN1B1, MAPK1, MAPK8, MAPRE2, MASP1, MAST1, MBD5, MBOAT7, MBTPS2, MCM2, MCM4, MCM5, MCOLN1, MCPH1, MCTP2, MECP2, MED17, MED23, MED25, MEIS2, MESP2, METTL23, METTL5, MFF, MFSD2A, MGAT2, MGME1, MICU1, MKS1, MLNR, MMACHC, MNX1, MOCS1, MOCS2, MPDU1, MPLKIP, MRE11, MRPS22, MRTFB, MSI1, MSMO1, MT-CO1, MT-CO2, MT-CO3, MT-ND1, MT-ND2, MT-ND3, MT-ND4, MT-ND5, MT-ND6, MTHFR, MTHFS, MTOR, MVK, MYCN, MYH3, MYMK, MYO16, MYO18B, MYORG, NAA10, NACC1, NADK2, NAGS, NALCN, NANS, NARS2, NBN, NCAPD2, NCAPD3, NCAPG2, NCAPH, NDE1, NDEL1, NDP, NDST1, NDUFA1, NDUFA11, NDUFA6, NDUFAF1, NDUFAF2, NDUFAF3, NDUFAF4, NDUFAF5, NDUFB10, NDUFB11, NDUFB3, NDUFB9, NDUFS1, NDUFS2, NDUFS3, NDUFS4, NDUFS6, NDUFS7, NDUFS8, NDUFV1, NDUFV2, NECAP1, NEK9, NELFA, NES, NEUROD2, NF1, NGLY1, NHEJ1, NHERF2, NHP2, NIN, NIPBL, NKX2-1, NLRP2, NODAL, NOP10, NOSIP, NOTCH2NLA, NOTCH2NLB, NOTCH2NLC, NR2E1, NR5A1, NRXN1, NSD1, NSD2, NSDHL, NSMCE2, NSUN2, NTNG1, NTNG2, NTRK2, NUBPL, NUFIP1, NUP107, NUP133, NUP214, NUP37, NUS1, OCLN, OFD1, OGT, ORC1, ORC4, ORC6, OSGEP, OSTM1, OTUD6B, PACS1, PAFAH1B1, PAH, PAK3, PALB2, PARN, PARP11, PARS2, PAX3, PAX6, PBX1, PCDH12, PCDH15, PCDH8, PCGF2, PCNT, PDGFB, PDGFRB, PDHA1, PDHX, PDPK1, PEX1, PEX10, PEX11B, PEX12, PEX13, PEX14, PEX16, PEX19, PEX2, PEX26, PEX3, PEX5, PEX6, PEX7, PGAP1, PGD, PHACTR1, PHC1, PHF6, PHGDH, PIAS4, PIEZO2, PIGC, PIGH, PIGP, PIGQ, PIGS, PIGY, PIK3CB, PIK3R1, PISD, PLAA, PLEKHG2, PLK1, PLK4, PLP1, PMM2, PNKP, PNPO, POC1A, POFUT1, POGZ, POLA1, POLE, POLG, POLR1A, POMGNT1, POMGNT2, POMK, POMT1, POMT2, POR, PORCN, PPP1R15B, PPP3CA, PQBP1, PRDM16, PRDX1, PRKD1, PRKDC, PRMT7, PRSS12, PRUNE1, PSAT1, PSMC3IP, PSMD12, PSPH, PTCH1, PTEN, PTF1A, PTPN11, PTS, PUF60, PUS1, PUS3, PUS7, PYCR1, PYCR2, QARS1, QDPR, QRICH1, RAB11B, RAB18, RAB3GAP1, RAB3GAP2, RAC1, RAD21, RAD50, RAD51, RAD51C, RAI1, RAP1A, RAP1B, RARA, RARS1, RARS2, RB1, RBBP8, RBM28, RBM8A, RBP1, RBPJ, RELN, REN, RERE, RFC2, RFT1, RFWD3, RGS6, RIPK4, RIPPLY2, RLIM, RMDN1, RMDN2, RMDN3, RMI1, RNASEH2A, RNASEH2B, RNASEH2C, RNF113A, RNF13, RNF168, RNPC3, RPGRIP1, RPGRIP1L, RPL10, RPS23, RPS6KA3, RREB1, RSPRY1, RSRC1, RTEL1, RTTN, RXRG, RXYLT1, SALL1, SAMD9L, SAMHD1, SARS1, SASS6, SATB2, SBF1, SC5D, SCAF11, SCN2A, SCN3A, SCN7A, SCN8A, SCRIB, SEC24C, SELENOI, SEMA3E, SEMA5A, SEPSECS, SET, SETD5, SF3B4, SFRP1, SGPL1, SHH, SHROOM4, SIK1, SIL1, SIM1, SIN3A, SIX3, SIX6, SKI, SLC12A6, SLC13A5, SLC16A2, SLC19A3, SLC1A2, SLC1A3, SLC1A4, SLC20A2, SLC25A19, SLC25A20, SLC25A22, SLC25A24, SLC2A1, SLC30A10, SLC35A1, SLC35A2, SLC35A3, SLC35C1, SLC45A1, SLC5A6, SLC6A8, SLC9A6, SLC9C2, SLX4, SMAD4, SMARCA2, SMARCA4, SMARCB1, SMARCC2, SMARCE1, SMC1A, SMC3, SMG9, SMN1, SMN2, SMPD3, SMPD4, SNAI2, SNAP29, SNRPB, SNRPE, SNX3, SOX11, SOX2, SOX4, SP110, SPART, SPIDR, SPR, SPTAN1, SRF, SSR4, ST3GAL3, ST3GAL5, STAC3, STAG2, STAMBP, STAT3, STIL, STT3A, STT3B, STXBP1, SUCLA2, SUFU, SUMF1, SYBU, SYNGAP1, SYNJ1, SZT2, TAF1, TAF13, TAF2, TAF6, TAPT1, TARS2, TASP1, TAT, TBC1D20, TBC1D23, TBC1D24, TBCD, TBCE, TBL1XR1, TBL2, TBX1, TBX4, TBX6, TCF4, TCTN2, TCTN3, TDP1, TDP2, TECPR2, TECR, TELO2, TERT, TFAP2A, TGFBR2, TGIF1, THOC2, THOC6, TIMMDC1, TINF2, TLE1, TLK1, TLK2, TMEM107, TMEM126B, TMEM216, TMEM231, TMEM67, TMEM70, TMX2, TNF, TNIK, TOE1, TOP3A, TP53, TP53RK, TPK1, TPRKB, TRAIP, TRAK1, TRAPPC11, TRAPPC12, TRAPPC14, TRAPPC2, TRAPPC9, TREX1, TRIM8, TRIO, TRIP13, TRIT1, TRMT1, TRMT10A, TRPS1, TRPV6, TRRAP, TSEN15, TSEN2, TSEN34, TSEN54, TTC21B, TTI2, TUBA1A, TUBA8, TUBB, TUBB2B, TUBB3, TUBB4A, TUBG1, TUBGCP2, TUBGCP4, TUBGCP5, TUBGCP6, TUFM, TUSC3, TWIST1, TXN2, UBA5, UBE2T, UBE3B, UBR1, UFC1, UFD1, UFM1, UNC80, UPF1, UPF3B, USP18, VARS1, VARS2, VEGFA, VIPAS39, VPS11, VPS13B, VPS33B, VPS37A, VPS51, VRK1, WARS2, WASHC4, WDFY3, WDPCP, WDR4, WDR47, WDR62, WDR73, WDR81, WNT7A, WT1, WWOX, XPA, XPC, XPR1, XRCC1, XRCC2, XRCC4, XYLT1, YARS2, YME1L1, YWHAG, ZBTB16, ZBTB18, ZC3H14, ZC4H2, ZEB2, ZIC1, ZIC2, ZMIZ1, ZNF148, ZNF292, ZNF335, ZNF513, ZNF592, ZNHIT3

Column: 13073_2026_1752_MOESM7_ESM.xlsx-BP-Gene
Genes (1090): ABCA13, ABCB1, ABCG1, ABO, ACACA, ACADS, ACE, ACO1, ACO2, ACP1, ACSL4, ACTA2, ACTB, ACTL7A, ADAM17, ADAMTS16, ADARB1, ADCY1, ADCY2, ADCY3, ADCY8, ADCY9, ADCYAP1, ADCYAP1R1, ADD3, ADGRL3, ADIPOQ, ADM, ADORA1, ADRA1A, ADRA2C, ADRB2, AFG1L, AGRP, AGT, AHI1, AKAP10, AKAP6, AKR1C4, AKT1, AKT2, ALAS1, ALDH2, ALOX12, AMD1, AMPD3, AMPH, ANG, ANK3, ANKK1, ANKRD12, ANKS1B, APOA1, APOB, APOD, APOE, APP, ARHGAP8, ARHGEF10, ARHGEF10L, ARHGEF15, ARHGEF5, ARHGEF7, ARID3B, ARRB2, ARVCF, AS3MT, ASAP2, ASCC1, ASCC2, ASIC2, ASMT, ASTN1, ASTN2, ATF4, ATF5, ATF7IP, ATP1A1, ATP1A2, ATP1A3, ATP1B3, ATP2A2, ATP2B2, ATP6V1E2, AVP, AVPR1B, BABAM2, BAG1, BAG3, BCHE, BCL11B, BCL2, BCL9, BCR, BDKRB2, BDNF, BFAR, BHLHE40, BHLHE41, BICC1, BID, BIVM, BMAL1, BMAL2, BMS1, BPI, BPIFA2, BRAP, BRCA2, BRD1, C11orf21, C9orf72, CA5A, CABLES1, CACNA1A, CACNA1B, CACNA1C, CACNA1D, CACNB2, CACNB3, CACNG2, CACNG5, CADM2, CALB1, CALCA, CALM1, CALM2, CALM3, CALR, CAMK2A, CAMKK2, CAMKMT, CAMP, CAP2, CARF, CARTPT, CASP8, CASZ1, CAT, CAV1, CAV2, CBLIF, CBS, CCDC102B, CCDC170, CCK, CCKAR, CCL2, CCR5, CD14, CD36, CD40, CD47, CDAN1, CDC25B, CDH13, CDH17, CDH23, CDH7, CDSN, CEACAM5, CEBPZ, CEP85L, CFAP57, CFP, CGNL1, CHDH, CHI3L1, CHL1, CHMP1B, CHRFAM7A, CHRM2, CHRM3, CHRNA2, CHRNA6, CHRNA7, CHRNB3, CINP, CISH, CIT, CKAP2L, CLCN4, CLEC10A, CLOCK, CNNM2, CNR1, CNR2, CNTN4, CNTN5, CNTN6, CNTNAP2, COL2A1, COL9A3, COMMD10, COMT, COPE, COX5A, COX8A, CPLX1, CPLX2, CPNE8, CPOX, CREB1, CRH, CRHBP, CRHR1, CRHR2, CRMP1, CRP, CRY1, CRY2, CSF2, CSMD1, CSMD2, CSNK1D, CSNK1E, CSRP1, CTLA4, CTNNB1, CTSF, CUBN, CUL4A, CUX1, CUX2, CXCL8, CXCR3, CXCR4, CYP2D6, CYTH4, DAO, DAOA, DAZAP1, DBH, DBN1, DBNL, DCBLD1, DCLK1, DCTN5, DDC, DDIT3, DDN, DEFB1, DEPTOR, DGCR2, DGKB, DGKH, DHH, DIO2, DISC1, DIXDC1, DKK4, DLG2, DLG3, DLG4, DLX1, DLX4, DMTF1, DNAH8, DNAJB1, DNMT1, DNMT3A, DNMT3B, DNTT, DOCK4, DOCK9, DOK5, DORIP1, DPP10, DPYS, DPYSL2, DRD1, DRD2, DRD3, DRD4, DRD5, DRP2, DSCAM, DTNBP1, DTWD1, DUSP2, DUSP6, EBI3, EBNA1BP2, EGFR, EGR1, EGR2, EGR3, EHHADH, EHMT1, EIF4EBP1, ENDOU, ENDOV, EPHB2, EPO, ERBB2, ERBB3, ERBB4, ERVW-1, ESR1, ESR2, ETNPPL, ETV5, EVC, EXOSC6, F2R, F9, FA2H, FAAH, FABP7, FADS1, FADS2, FAM177A1, FAM178B, FAS, FASTK, FAT1, FBLN1, FBXL3, FBXO32, FER1L6, FEZ1, FGF17, FGF20, FGF9, FGFR1, FGFR2, FKBP1A, FKBP5, FLAD1, FLI1, FMR1, FNDC3A, FOXO3, FOXP3, FSTL5, FTO, FUT3, FXR1, FYN, FZD4, FZD7, G6PD, GABRA1, GABRA3, GABRA5, GABRB1, GABRB2, GABRB3, GABRG1, GABRR1, GABRR2, GAD1, GAD2, GADL1, GAL, GALC, GAP43, GATA3, GC, GCH1, GDF10, GDF15, GDNF, GFAP, GFRA2, GIGYF1, GLO1, GLP1R, GLT8D1, GLYAT, GNAL, GNAZ, GNB1L, GNB3, GNL3, GOLGA6A, GOT2, GP1BB, GPER1, GPR151, GPR50, GPR78, GPRC5C, GPRC5D, GPRC6A, GPRIN2, GPX3, GRAMD1B, GRB2, GRIA1, GRIA2, GRIA3, GRIA4, GRID1, GRIK1, GRIK2, GRIK3, GRIK4, GRIK5, GRIN1, GRIN2A, GRIN2B, GRIN3A, GRIP1, GRK2, GRK3, GRM1, GRM3, GRM4, GRM5, GRM7, GRN, GRTP1, GSDME, GSK3A, GSK3B, GSS, GSTM1, GSTT1, GSTZ1, GTF2A1, HAMP, HAVCR1, HBA1, HBA2, HCAR3, HCRT, HDAC5, HDAC9, HDGFL3, HHIP, HIF1A, HINT1, HIP1R, HIRA, HLA-A, HLA-C, HLA-DMA, HLA-DMB, HLA-DRA, HLA-DRB1, HLA-DRB4, HLA-E, HLA-G, HLF, HMGB1, HMGXB4, HOMER1, HPGDS, HPN, HPSE, HRAS, HSP90B1, HSPA14, HSPA1L, HSPA4, HSPA5, HSPD1, HSPE1, HSPG2, HTR1A, HTR1B, HTR1E, HTR1F, HTR2A, HTR2C, HTR3A, HTR3B, HTR4, HTR5A, HTR6, HTR7, IDH1, IDH2, IDH3A, IDH3B, IFNA1, IFNA13, IFNG, IFT27, IGF1, IGFBP2, IGSF9B, IL10, IL17C, IL18, IL18R1, IL1A, IL1B, IL1RN, IL2RB, IL4, IL6, IMPA1, IMPA2, IMPACT, INPP1, INS, INSRR, INTS7, IPO8, IQCH, ISL1, ITGA9, ITGAM, ITGB4, ITGB5, ITIH1, ITIH3, ITIH4, ITPR1, ITPR3, ITSN2, JADE2, JMJD1C, KANK4, KAT5, KCNMB2, KCNN3, KCNQ2, KCNQ3, KCTD12, KCTD7, KDM3B, KIF15, KIF22, KL, KLF6, KLHL23, KLK15, KLK8, KMO, KMT2D, KRIT1, KSR2, LAMC2, LAMP3, LARS2, LBX1, LDHA, LEP, LGR6, LHFPL3, LHX5, LITAF, LMAN2L, LMLN, LMO7, LMX1A, LPAR3, LRRC4C, LRRC57, LRRC7, LTN1, MACROD1, MACROD2, MAD1L1, MAGEE1, MAGI1, MAGI2, MAOA, MAOB, MAP2, MAPK1, MAPK3, MAPK8IP3, MARCKS, MAU2, MBD5, MBL2, MC2R, MC5R, MCHR1, MCHR2, MCPH1, MCTP1, MDGA1, ME2, MECP2, MEN1, MFGE8, MGAT4A, MICU1, MINDY2, MIXL1, MKLN1, MLC1, MLLT3, MMP10, MMP16, MMP2, MMP3, MMP9, MPPE1, MRC1, MRGPRX1, MRGPRX3, MRGPRX4, MRPL33, MRPS33, MRS2, MSMB, MST1, MT-CO1, MT-CO2, MT-ND1, MT-ND4, MTA2, MTERF4, MTHFD1, MTHFR, MTNR1B, MTR, MTRR, MUCL3, MUSK, MXD1, MYO1H, MYO5B, MZB1, NANOS3, NAPG, NCAM1, NCAN, NCOR2, NCS1, NDEL1, NDST3, NDUFA6, NDUFS1, NDUFV1, NDUFV2, NDUFV3, NEDD4, NEFL, NEFM, NEK4, NEK7, NFATC3, NFE2L2, NFIA, NFIX, NFKB1, NFKB2, NFYC, NGF, NGFR, NHS, NISCH, NLGN1, NLRP3, NNMT, NOD2, NOS1, NOS1AP, NOS2, NOS3, NOTCH3, NOTCH4, NPAS2, NPAS3, NPIPB7, NPL, NPTX1, NR1D1, NR1H4, NR1I2, NR2E1, NR3C1, NR3C2, NR4A2, NR4A3, NRAS, NRG1, NRG3, NRGN, NRN1, NRXN1, NT5C2, NTF3, NTNG1, NTNG2, NTRK1, NTRK2, NUFIP2, NUMB, OAS3, OBP2A, OPN1SW, OPN5, OPRM1, OR10A4, OTUD7A, OTX2, OXER1, OXTR, P2RX1, P2RX2, P2RX3, P2RX4, P2RX5, P2RX6, P2RX7, P2RY1, P2RY2, PACC1, PACS1, PAH, PALB2, PARK7, PARP10, PARP9, PAWR, PBRM1, PC, PCDH12, PCDH15, PCDH17, PCDHA1, PCLO, PCNT, PDE10A, PDE11A, PDE2A, PDE3B, PDE4A, PDE4B, PDE9A, PDLIM4, PDLIM5, PDLIM7, PDYN, PENK, PER2, PER3, PFKFB3, PFKL, PGAM1, PGAP3, PGC, PGP, PHETA1, PHF7, PI4K2B, PIK3C2A, PIK3C3, PIK3CA, PIP4K2A, PIP4K2C, PKP4, PLA2G10, PLA2G1B, PLA2G2A, PLA2G4A, PLA2G6, PLB1, PLCB1, PLCB4, PLCG1, PLCXD3, PLEKHO1, PLXNA2, PMCH, PMEL, PNPLA3, POGLUT2, POLG, POLG2, POLR1H, POMC, PON1, POR, POU3F1, POU3F2, PPARD, PPARG, PPARGC1A, PPID, PPIE, PPM1K, PPP1R1B, PPP1R2C, PPP1R9A, PPP2R2C, PPP3CB, PPP3CC, PREP, PRKAR1A, PRKCI, PRKCZ, PRNP, PRODH, PROK2, PROKR2, PROM1, PRPF6, PRR5-ARHGAP8, PRSS35, PSD, PSEN2, PSMG1, PSPH, PSPN, PTGDS, PTGS1, PTGS2, PTOV1, PTPA, PTPN5, PTPRG, PTS, PVALB, QPCT, RAB40B, RABGEF1, RAC1, RACK1, RAP1A, RAPGEF5, RAPSN, RARA, RARRES2, RASAL2, RASGRF1, RASGRF2, RASGRP1, RASIP1, RASSF7, RBKS, RBM3, RBM45, RBMS3, RCBTB1, REG1A, REG3A, RELN, REM1, REN, RERE, RFESD, RFX4, RGS4, RIDA, RIMS1, RIPK2, RIT2, RNF41, RNLS, ROR1, RORA, RORB, RPGRIP1L, RPL29, RPN2, RPRD2, RPS23, RPS6KA2, RPS6KA3, RREB1, RRM2B, RTN4, RXRG, S100A10, S100A11, S100B, S1PR1, SART3, SAT1, SCD, SCN11A, SCN2A, SCN8A, SDCCAG8, SDHC, SEC11A, SEC24C, SEMA6A, SEPTIN11, SERPINA1, SERPINF1, SESTD1, SEZ6L, SFRP1, SFTA2, SGCG, SH2B1, SHANK2, SHANK3, SHC4, SIGMAR1, SIRT1, SLC12A6, SLC14A2, SLC17A6, SLC17A7, SLC18A1, SLC18A2, SLC1A1, SLC1A2, SLC1A3, SLC1A4, SLC1A6, SLC22A16, SLC25A17, SLC25A26, SLC25A4, SLC25A6, SLC35F4, SLC39A3, SLC4A10, SLC52A2, SLC5A3, SLC6A13, SLC6A2, SLC6A3, SLC6A4, SLIT1, SLITRK2, SMIM8, SMPD1, SMS, SMUG1, SNAP25, SND1, SNED1, SNU13, SNX7, SOCS1, SOCS5, SOD1, SOD2, SORCS2, SORL1, SOS1, SOSTDC1, SP4, SP8, SPCS1, SPG11, SPR, SPTLC1, SREBF2, SRPK2, SRRT, SRSF3, SS18L1, SSBP2, SST, SSTR5, ST13, ST3GAL1, ST3GAL3, ST8SIA2, STAB1, STAR, STARD9, STAT1, STAT5A, STAT5B, STK4, STT3A, STX2, STXBP3, SVEP1, SYN2, SYN3, SYNE1, SYNGR1, SYNJ1, SYP, TAAR6, TAC1, TACR1, TAF15, TAGLN, TBC1D22A, TBC1D9, TBX1, TCF3, TCF4, TCF7L2, TDO2, TENM4, TERF2IP, TERT, TG, TGFB1, TGFB2, TGM2, TH, THOP1, THRA, THSD7A, TIMELESS, TLCD4, TLCD4-RWDD3, TLE4, TLL2, TLR1, TLR2, TLR4, TLR5, TLR6, TMEM132C, TMPRSS13, TMPRSS5, TMSB10, TMTC1, TNF, TNFSF10, TNFSF12, TNFSF12-TNFSF13, TNR, TOM1, TOP6BL, TP53, TPH1, TPH2, TPI1, TPO, TPSG1, TPTEP2-CSNK1E, TPX2, TRANK1, TRIM26, TRIM42, TRPC3, TRPC4AP, TRPC7, TRPM2, TRPV6, TSBP1, TSHB, TSHR, TSHZ1, TSNAX, TSPAN8, TSPO, TTLL6, TUBA8, TUG1, TWIST2, TWNK, TYR, UBC, UCP2, UFD1, ULK4, UQCC5, USP46, USP8, UTS2, UTS2R, UXS1, VAMP2, VAMP3, VAMP7, VAPA, VDR, VEGFA, VGF, VIP, VIPR2, VRK2, VTN, VWA8, WASF1, WDR12, WFS1, WHRN, WNK3, XBP1, YWHAE, YWHAH, YWHAZ, ZBTB20, ZCCHC2, ZCCHC7, ZDHHC8, ZFPM2, ZMYM3, ZNF365, ZNF493, ZNF577, ZNF592, ZNF615, ZNF740, ZNF804A, ZNF93, ZUP1

Column: 13073_2026_1752_MOESM7_ESM.xlsx-MDD-Gene
Genes (1140): A1CF, AANAT, ABCA13, ABCB1, ABCC1, ABI3BP, ABT1, ACACA, ACE, ACHE, ACKR3, ACP1, ACR, ACSM1, ADAMTS10, ADAMTS16, ADAMTS6, ADAR, ADARB1, ADCY3, ADCY5, ADCY7, ADCYAP1, ADCYAP1R1, ADGRE2, ADIPOQ, ADRA1A, ADRA2A, ADRA2B, ADRA2C, ADRB1, ADRB3, ADSL, AGBL4, AGT, AHR, AHSA1, AIMP2, AK9, AKAP8, AKT1, ALB, ALDH7A1, ALKBH5, ALOX5, ALX4, AMACR, AMBP, AMPD3, AMY1A, AMY1B, AMY1C, ANG, ANGPT2, ANK3, ANKK1, ANKRD27, ANO8, ANPEP, APAF1, APBB2, APOB, APOE, APRT, AQP4, AR, ARB2A, ARCN1, AREL1, ARFGAP2, ARHGAP15, ARHGAP24, ARHGAP8, ARHGEF3, ARHGEF5, ARL5B, ARPP21, ARRB1, ARSA, ARTN, AS3MT, ASIC2, ASIP, ASPA, ASPM, ASPNAT, ASTN1, ASTN2, ATAD2B, ATF7IP, ATG5, ATG7, ATOSB, ATP5MG, ATP5MK, ATP6V1B2, ATP7B, AUTS2, AVP, AVPR1B, B3GAT1, B3GLCT, BAG3, BAIAP2, BAZ1A, BBX, BCAR3, BCHE, BCL2, BCL9, BCR, BCS1L, BDKRB1, BDKRB2, BDNF, BECN1, BEND4, BGN, BHLHE40, BHLHE41, BICC1, BICRA, BLTP1, BMP1, BMP5, BMP7, BMS1, BRD2, BRPF1, BRS3, BTN2A1, BTN3A1, BTN3A2, BTNL8, C1QL1, C3, C4orf33, CACNA1C, CACNA1E, CACNA2D1, CACNB2, CACYBP, CAD, CALB2, CALCA, CAMK2A, CAMTA1, CAPN15, CAPN2, CARF, CARTPT, CASP1, CAT, CAVIN3, CBLIF, CBX5, CC2D1A, CCDC170, CCKAR, CCL11, CCL17, CCL2, CCL22, CCL24, CCN2, CCND1, CCS, CD14, CD160, CD34, CD5L, CD81, CDC42BPB, CDH7, CDH8, CDH9, CDK5, CDK9, CDKN2A, CDYL, CEBPZ, CELF4, CFB, CFH, CFP, CHD7, CHI3L1, CHRM2, CHRM3, CHRNA4, CHRNA7, CHST9, CIT, CLOCK, CMYA5, CNNM2, CNP, CNR1, CNTF, CNTN3, CNTN5, CNTNAP1, CNTNAP2, CNTNAP5, COL22A1, COMMD3, COMT, CORT, COX5A, COX8A, CPOX, CPS1, CRB1, CREB1, CREB3L1, CREBBP, CREM, CRH, CRHBP, CRHR1, CRHR2, CRK, CRP, CRTAP, CRTC1, CRY1, CRY2, CRYBA1, CS, CSE1L, CSF2, CSF2RB, CSF3, CSMD1, CSMD2, CSNK1D, CSNK1E, CSNK1G1, CSTF3, CSTPP1, CTLA4, CTNNA3, CTNND2, CTTNBP2, CUX1, CX3CL1, CXCL1, CXCL10, CXCL12, CXCL5, CXCL8, CXCR2, CXCR6, CYP17A1, CYP19A1, CYP1A2, CYP21A2, CYP2C19, CYP2C9, CYP2D6, CYP7B1, DAG1, DAGLA, DAOA, DBH, DCANP1, DCC, DCDC1, DCDC2, DCLK2, DDB2, DDC, DDIT4, DDO, DDT, DEAF1, DECR1, DEFA1, DEFA1B, DEFB1, DENND1A, DENND1B, DFFA, DGKG, DHH, DISC1, DLG2, DLG3, DLG4, DLX4, DMTF1, DNMT1, DNMT3B, DOCK4, DPP10, DPY19L3, DRD1, DRD2, DRD3, DRD4, DRD5, DSCAM, DST, DTNBP1, DUSP1, DVL3, EARS2, EBPL, ECD, EDEM1, EDN1, EDNRA, EGF, EGFLAM, EGFR, EGR1, EHD3, EIF4B, EIF4EBP1, EIF5B, ELAVL2, ELAVL4, ELK3, ELOVL5, EMCN, EML1, EMP1, ENDOU, ENG, ENO2, ENOX1, ENPEP, EPHB1, EPHB2, EPHX2, EPO, ERBB2, ERBB3, ERBB4, ERC2, ERCC6L2, ERICH3, ESR1, ESR2, ESRRB, ESRRG, EXD2, EXOSC6, EYS, FAAH, FABP2, FADS1, FADS2, FAM120A, FAM13A, FAM222A, FAM228B, FAT1, FBN1, FBN2, FBXL4, FER1L6, FEZ1, FGF13, FGF2, FGF9, FGFR1, FGFR2, FHIT, FKBP4, FKBP5, FLAD1, FLOT1, FMR1, FOS, FOSB, FOXD3, FOXP2, FREM3, FSTL4, FTO, FUS, FUT3, FYB1, GABBR1, GABBR2, GABPA, GABRA3, GABRA6, GAD1, GAD2, GAL, GALC, GALR1, GALR2, GALR3, GATA1, GATA3, GCH1, GCHFR, GDE1, GDNF, GFAP, GFER, GJA1, GLB1, GLRA3, GLS, GLT8D1, GLUL, GMIP, GMPR, GNAI3, GNB1L, GNB3, GNL1, GNL3, GPER1, GPHN, GPI, GPM6A, GPR158, GPR42, GPR50, GPX1, GPX6, GRAP2, GRHL3, GRIA1, GRIA2, GRIA3, GRIA4, GRIK3, GRIK4, GRIN2A, GRIN2B, GRIP1, GRK2, GRK5, GRM2, GRM3, GRM4, GRM5, GRM7, GRM8, GRN, GRTP1, GSDME, GSK3B, H2AC11, H2AC13, H2AC15, H2AC16, H2AC17, H2BC15, HACD3, HAT1, HCLS1, HCN1, HCRT, HCRTR1, HDAC2, HDAC5, HECTD4, HHIP, HIF1A, HLA-A, HLA-B, HLA-DMB, HLA-DQB1, HLF, HNF4A, HOMER1, HP, HPGDS, HPSE, HRC, HSD11B1, HSD3B2, HSP90AA1, HSP90B1, HSPA12A, HSPA14, HSPA1A, HSPA1B, HSPA1L, HSPA4, HSPA5, HSPD1, HTR1A, HTR1B, HTR1F, HTR2A, HTR2C, HTR3A, HTR3B, HTR4, HTR5A, HTR6, HTT, IDO1, IFI44L, IFI6, IFIT3, IFNA1, IFNA13, IFNG, IFNL3, IGF1, IGF1R, IGFBP1, IGFBP2, IGFBP7, IGFBPL1, IGSF9B, IKBKE, IL10, IL11, IL13, IL17A, IL18, IL19, IL1A, IL1B, IL1R1, IL1R2, IL1RN, IL2, IL20, IL24, IL2RA, IL2RB, IL33, IL34, IL4, IL6, IL6R, IL7, INSR, IRAK3, IRF7, ISG15, ISG20, ITGA11, ITGB5, ITIH1, ITIH3, JUN, JUNB, JUND, KALRN, KANK2, KANSL1, KAZN, KCNB1, KCNK10, KCNK2, KCNK9, KCNMB2, KCNQ5, KDM4A, KDR, KEAP1, KHSRP, KIDINS220, KL, KLC1, KLF11, KLF12, KLHDC8B, KLHL23, KLHL29, KMO, KMT2A, KPNA3, KRABD3, KSR2, KYAT1, KYAT3, KYNU, L3MBTL2, LAMC2, LARGE1, LBP, LDAF1, LDHA, LEP, LHPP, LIG4, LILRA1, LIN28B, LINC02210-CRHR1, LINGO1, LMOD1, LMX1B, LOC107987479, LPAR2, LPGAT1, LRFN5, LRP1, LRP2, LRP8, LSAMP, LTA, LTBP3, M6PR, MAB21L4, MAD1L1, MAG, MAOA, MAOB, MAP2, MAP2K1, MAPK1, MAPK14, MAPK3, MAPK8, MAPKAP1, MAPT, MARS1, MBD2, MC1R, MCF2L, MCM9, MCTP2, MDGA1, MDM4, MECP2, MED12, MEF2C, MEN1, MET, METTL3, METTL9, MFAP1, MGAM, MGAT4B, MICAL1, MICB, MIF, MIXL1, MMP7, MMP8, MOCOS, MOG, MORC1, MPO, MRPL48, MRS2, MSH3, MSRA, MT-CO2, MT-ND4, MT2A, MTERF4, MTHFR, MTMR12, MTNR1B, MTOR, MUC21, MUC5B, MUCL3, MUSK, MYO10, MYO1H, MYT1L, NANOS3, NAV3, NBAS, NCALD, NCAM1, NCAN, NCOA5, NCS1, NDST3, NDUFV1, NDUFV2, NEFL, NEGR1, NEK4, NELL1, NFE2L2, NGF, NGFR, NISCH, NLGN2, NLK, NLRP3, NOP53, NOS1, NOS3, NOTCH1, NOX1, NPAS2, NPAS3, NPPC, NPY, NPY2R, NQO1, NR1D1, NR1H2, NR1H3, NR3C1, NR3C2, NR4A1, NR4A2, NRDC, NRG1, NRG3, NRGN, NRP1, NT5C2, NTF3, NTM, NTRK2, NTRK3, NTSR1, NUCB2, NUP160, NUP98, NVL, OAS2, OGG1, OGN, OLFM4, OLIG1, OPA1, OPCML, OPN1SW, OPN4, OPRK1, OPRM1, OR12D3, OR2T12, ORAI1, OSTM1, OTUD7A, OXT, OXTR, P2RX1, P2RX2, P2RX3, P2RX4, P2RX5, P2RX6, P2RX7, P2RY1, P2RY2, PAEP, PAFAH1B1, PAM, PANK2, PARP14, PARP15, PATZ1, PAWR, PAX5, PBRM1, PCDH15, PCDH9, PCDHA1, PCDHA2, PCDHA3, PCDHA4, PCDHA5, PCDHA6, PCLO, PCMTD1, PCNT, PDE11A, PDE1A, PDE4A, PDE4B, PDE8A, PDE9A, PDGFC, PDIA3, PDLIM5, PDLIM7, PDYN, PDZD2, PEA15, PEBP1, PER3, PEX19, PEX5L, PFKFB3, PGBD4, PGC, PGF, PGPEP1, PHACTR1, PHF2, PHF21B, PHF3, PINK1, PIPOX, PKLR, PLA2G1B, PLA2G2A, PLA2G4A, PLAT, PLAU, PLB1, PLCB1, PLCB4, PLCG1, PLCL2, PLEK2, PLEKHM1, PLG, PLP1, PLPP5, PLXNA3, POLDIP2, POLR1H, POM121L2, POMC, PON1, POU3F1, POU5F2, PPARG, PPARGC1A, PPP1R2C, PPP1R9B, PPP4R3A, PRCP, PRIMA1, PRKCB, PRKCD, PRKCG, PRL, PRNP, PROK2, PROKR2, PROM1, PRR16, PRR5-ARHGAP8, PRRC2A, PSIP1, PSMA2, PSMA7, PSMB4, PSMD13, PSMD9, PSORS1C1, PSORS1C2, PTGDS, PTGER3, PTGS2, PTPN6, PTPRD, PTPRR, PTX3, PVALB, PYCARD, PZP, QKI, RAB27B, RAB3D, RABGAP1L, RAC1, RAPGEF5, RAPH1, RAPSN, RARRES2, RASGRF2, RBFOX1, RBM14, RBM14-RBM4, REEP5, REG3A, RELN, REM1, REN, RERE, REST, REV1, RFESD, RGS4, RHBDL2, RLN3, RNF103-CHMP3, RNF19A, RNF41, ROBO2, ROPN1L, RORA, RPL29, RPL34, RPRD2, RSRC1, RTN1, RTN4, RXFP3, S100A10, S100A12, S100A9, S100B, SAGE1, SAMD5, SAT1, SCD, SCPEP1, SDS, SEC11A, SEC24C, SELE, SELP, SEMA3A, SEMA6D, SERPINE1, SERPINF1, SERPINF2, SETD2, SFTA2, SGIP1, SGK1, SGSH, SGSM3, SHANK2, SHBG, SHISA9, SI, SIAE, SIGLEC7, SIGMAR1, SIRT1, SIRT2, SKA2, SLA2, SLC12A5, SLC17A6, SLC17A7, SLC18A1, SLC18A2, SLC1A1, SLC1A2, SLC1A3, SLC1A6, SLC1A7, SLC22A16, SLC25A4, SLC25A6, SLC2A1, SLC30A9, SLC38A7, SLC44A5, SLC5A7, SLC6A13, SLC6A15, SLC6A2, SLC6A3, SLC6A4, SLC9A9, SLCO6A1, SLIT3, SMCP, SMIM30, SMPD1, SMUG1, SNAP25, SNCA, SNED1, SNX29, SOCS1, SOD1, SOD2, SORCS3, SORT1, SOSTDC1, SOX5, SOX6, SOX9, SP4, SPAG9, SPCS1, SPDEF, SPP1, SPPL3, SPSB4, SQSTM1, SRD5A1, SRRM4, SRRT, SSPN, SST, SSTR4, SSTR5, ST13, ST6GALNAC2, STAG3, STAR, STAT1, STAT3, STAT5A, STAT5B, STAU1, STIP1, STK24, STMN1, STMN2, STT3A, SUDS3, SV2A, SYN2, SYNE1, SYNE2, SYNM, SYP, TAAR6, TAC1, TACR1, TAL1, TBC1D9, TBX21, TBXAS1, TCF3, TCF4, TCF7L2, TDO2, TEF, TENM2, TENM4, TERT, TESC, TFAP2D, TFCP2, TG, TGFB1, TH, THOP1, TIMELESS, TIMM8A, TLN2, TLR3, TLR4, TLR7, TMEM106B, TMEM132D, TMEM150B, TMEM161B, TMPPE, TMPRSS6, TNC, TNF, TNFAIP3, TNFRSF11A, TNFRSF11B, TNFRSF1A, TNFRSF1B, TNFSF11, TNFSF12, TNFSF12-TNFSF13, TNIP3, TNKS, TNKS2, TOLLIP, TOMM40, TOX2, TP53INP1, TPH1, TPH2, TPSG1, TPT1, TRD, TRH, TRIM26, TRIM31, TRIO, TRPC7, TSACC, TSNARE1, TSNAX, TSPAN5, TSPO, TSPYL1, TTC12, TUSC3, TXNDC9, TYK2, TYMS, TYR, UBA7, UBE2D1, UCHL1, UCN, UCN3, UNC13D, UPP2, UQCC5, USP46, UTRN, VAMP2, VAMP7, VCAM1, VDR, VEGFA, VGF, VIP, VIPR2, VLDLR, VPS41, VPS45, VRK2, VWC2L, WASF1, WASF2, WASF3, WDHD1, WDR12, WDR26, WFS1, WHR1, WIPI1, WNK3, WNT3, XBP1, XDH, XKR6, YLPM1, YWHAE, YWHAZ, ZBTB16, ZBTB20, ZC4H2, ZCCHC14, ZDHHC5, ZFHX3, ZFPM2, ZHX3, ZNF326, ZNF34, ZNF417, ZNF469, ZNF536, ZNF615, ZNF804A, ZNF93, ZSCAN31
